Source: Rummagene, which extracts columns of genes from supplementary tables. Genes are given as human symbols even where the study used another organism, and not in the table's order.

Genes (11): RICTOR, TSC2, TSC1, AKT3, MTOR, PIK3CG, AKT2, PIK3CA, PIK3R2, PTEN, PIK3R1
Column: oncotarget-08-106486.nxml--Unnamed_0
Caption: the activation status of PI3K/AKT/mTOR pathway in SCLC cell lines. As shown in Figure **1**  Genetic alterations of the PI3K/AKT/mTOR pathway in SCLC cell lines analyzed in this studyPIK3CAPIK3CGPIK3R1PIK3R2AKT2AKT3TSC1TSC2PTENMTORRICTOR

Paper: PMC5739750
